Paper: PMC8874130
Source: Rummagene, which extracts columns of genes from supplementary tables. Genes are given as human symbols even where the study used another organism, and not in the table's order.

Column: fphar-13-825667.nxml--Gene_name
Caption: PF-related targets using the Venn. The details of common target genes are shown in **Table 2**  Shared hub targets between pulmonary fibrosis and Jingyin granulePLATPARP1NOS3NFKBIANFE2L2MYCMPOMMP9MMP3MMP2METMDM2IRF1IL2IL1BIL1AIL10IGFBP3IGF2HIF1AGJA1FOSF3ERBB2EGFRCXCL2CXCL10CRPCD40LGCAV1BCL2L1ALBCTNNB1MUC1NR3C1INSFASLG
Genes (37): ADRB2, AKT1, BCL2, CASP3, CASP8, CCL2, CCL5, CCND1, CDKN1A, CDKN3, CHRM3, CXCL8, CYP1A1, F10, F2, FN1, HSP90AA1, IFNG, IL6, JUN, KDR, MAPK14, MMP1, NOS2, NR3C2, PPARG, PRKACA, PRKCD, PRSS1, PTGS1, PTGS2, RELA, SCN5A, SLC6A4, TGFB1, TNF, TP53

Column: fphar-13-825667.nxml--Gene_name_1
Genes (37): ABCC1, ADIPOQ, ALOX5, APOB, CDK4, CDKN2A, CYP1B1, CYP3A4, GSR, GSTM1, HMGCR, HMOX1, ICAM1, IL4, INSR, MAPK1, MAPK10, MAPK3, MAPK8, MT-ND6, PLAU, PPARA, PSMD3, PTEN, RAF1, RB1, SELE, SERPINE1, SLPI, SOD1, SPP1, STAT1, STAT3, THBD, TOP1, TYR, VCAM1

Column: fphar-13-825667.nxml--Gene_name_2
Genes (37): ALB, BCL2L1, CAV1, CD40LG, CRP, CTNNB1, CXCL10, CXCL2, EGFR, ERBB2, F3, FASLG, FOS, GJA1, HIF1A, IGF2, IGFBP3, IL10, IL1A, IL1B, IL2, INS, IRF1, MDM2, MET, MMP2, MMP3, MMP9, MPO, MUC1, MYC, NFE2L2, NFKBIA, NOS3, NR3C1, PARP1, PLAT
